Source: Rummagene, which extracts columns of genes from supplementary tables. Genes are given as human symbols even where the study used another organism, and not in the table's order.

Genes (192): TLE6, PAX4, RGL3, ARHGEF38, NAT14, RTN3, ZNF511, FA2H, PAX8, ZNF444, TMEM139, HOXC4, SLC30A2, RHPN1, GLB1L2, PHETA1, FAM81B, ISYNA1, CHDH, TMEM63A, FHIT, EPHA10, IVD, P4HTM, ABHD14A, ST6GALNAC4, NHERF2, ADCY6, MED11, MAPK15, NFATC4, KCNC2, KCTD14, IFT22, GRB14, TMEM243, VPS37D, BAIAP2L2, GYG2, MRPL57, CFAP36, SLC43A1, BCL2L15, FAM221A, FBRSL1, WFDC2, SLC25A29, CABLES1, NME5, KCNJ13, RAP1GAP, RBPMS, CRACR2B, HID1, TMEM62, GLYCTK, SMPDL3B, EPOR, HKDC1, DHRS11, AGBL4, NR2C1, ERLN, ZSCAN16, CALY, FOXJ1, ABCC8, SSBP4, TMT1B, ZNF232, SLC24A5, FIGNL2, PDE9A, ZNF69, ZC2HC1C, PNKD, PCBD1, RNF103, CCDC198, TSPAN3, EPCAM, NEIL1, RHOU, TEX264, MAP1S, DNAAF4, CFAP298, CACNA1D, PTOV1, ODAD3, SEMA4G, KCNIP4, DENND2A, FAM149A, HSD11B2, BBIP1, IQCF1, FAM47E, CPNE4, NPDC1, HOXB6, ENTPD2, ELP6, BDH2, RNF183, ANXA4, ANG, PPP1R9A, LRRC27, CLPSL2, AKR7A3, SPATA6L, SHMT1, KIF9, RNFT2, MORN2, ANKRD10, TTC39A, FOXD4, INSR, CCDC148, TEC, HOXB5, CAMKMT, RDH5, TMEM97, RPS27L, OMP, MT1F, DOK4, SNTB1, PALM3, POU5F1, SULT1C2, ZNF620, DNALI1, EN2, CTXN1, RSAD1, SH3BGRL2, SMIM20, AP1M2, PKHD1, JADE1, GOLM1, ALPK3, SGK2, GFPT1, MNS1, DHRSX, FARP1, CPLX1, NR2F2, TSPAN12, SLC29A2, ABCC3, PLEKHB1, RPAIN, HNF1A, UCP2, PRR15L, EPS8L3, AGR3, TMEM125, ICA1, DNAJB13, PRDM16, SFTA2, CAPN8, AKR7L, CAPN10, GPR160, FGF17, CAPN5, POU5F1B, SAP18, ENTPD6, CYSTM1, DDAH1, PPM1H, INPP5J, RNASET2, HNF1B, PLEKHA6, KIF12, FAM167A, TESC, PATZ1, PPP1R16A, TLE2, ACSM3, EFCC1
Column: Table_1.xls-Sheet1-TablesS1_Gene_clusters_highly_co-expressed_with_MNX1
Caption: genes with MNX1. Totally 208 genes highly correlated with MNX1 (Pearson score > 0.4; **Table S1**)  Click here for additional data file

Genes (7): CCNB1, CDK1, CDK4, CCNE1, MNX1, CCND1, CDK2
Column: Table_2.xlsx-Sheet1-Table_S2_Sequences_of_qRT-PCR_primers
Caption: Select Master Mix (Applied Biosystems,Cat: 4472908. KeyGEN, Nanjing, China) and primers are shown in **Table S2**  Click here for additional data file

Paper: PMC7431913
